Paper: PMC3369875
Source: Rummagene, which extracts columns of genes from supplementary tables. Genes are given as human symbols even where the study used another organism, and not in the table's order.

Column: pone.0038222.s007.docx-0-HUGO_Approved_Symbol
Caption: of apoptosis, cell cycle, signal transduction, cell adhesion, differentiation and proliferation, and tumor metabolism (**Table S2**)  Properties of the 70 biomarker candidates for malignant melanoma immunohistochemically analyzed in this study. All antibodies investigated are listed indicating source, dilution, pattern of reactivity and positive control. The described signature was statistically learned by the FDR selection procedure from this pool of 70 biomarkers.(DOCX)  Click here for additional data file
Genes (62): AKT3, ALCAM, BAX, BCL2, BCL2L1, BIRC5, BMI1, BRAF, CAV1, CCNA1, CCND1, CD44, CDH1, CDH3, CDK2, CDKN1A, CDKN1B, CDKN2A, CDKN2B, CTNNB1, CXCR4, EFNB2, EPHB2, EZR, FAS, FZD7, HIF1A, IGF2, IRF4, ISYNA1, ITGA4, KDR, KIT, L1CAM, MITF, MKI67, MLANA, MLH1, MS4A1, MSH2, MT-CO2, MTAP, MTSS1, MYC, MYH11, NGFR, NRAS, PGF, PMP2, PPARA, PTEN, RB1, RELA, S1PR1, SKP2, SLC2A1, STAT1, TGFB1, TOP2A, TP53, TRIM21, XIAP
